Gene lists read by software from the paper's tables and supplementary files (Rummagene). Names were converted to human gene symbols, whatever the organism studied; row order is not kept.

Genes (96): RALBP1, IRS4, NRAS, STAT3, MDM2, NRP1, PBX3, TLR4, BMI1, TNFAIP8, HMGB2, FZD7, LEF1, TFAM, SOX4, RBX1, FGF9, CCL18, KCNMA1, RYBP, PKM, AURKA, PIK3R3, UHRF1, PIM1, SDCBP, GLO1, MET, MITF, GOLM1, CDK16, AKT1, ABHD2, ATG12, ITGA9, SNAI1, HK2, BAMBI, MACC1, LIMK1, ARHGEF2, JUN, SIX1, CAB39, PMEL, SIRT1, NDFIP1, KRAS, CBL, PRKDC, PAK2, FLOT2, MYB, PTGS2, FMNL2, MAP3K11, IL6, NOTCH2, PLP2, FOXM1, SOX2, DIXDC1, UBD, RAB22A, ZEB1, NAMPT, TBX3, TRAF5, PHB1, LRIG2, MTDH, IRS2, INPP4B, VDR, CREB1, CDK6, LRP6, ITGB1, PDK4, ADCY1, NUAK1, DLK1, TPX2, IGF1R, SKI, SNAI2, YAP1, TGFB2, CCND1, MCAM, PRAME, BCL2, POU3F2, GLS, MCL1, BAG4
Column: fonc-11-608987.nxml--Gene_interaction
Caption: a number of melanoma cell lines and induction of apoptosis in these cells (16). **Table 2**  List of under-expressed miRNAs in melanomaAKT1LIMK1KRASc-MetLGR4, MMP2FLOT2–MITF, BCL2 and cyclin D2IL-10RαBCL2, CCND1NRP1FZD7EspinRelAIRS-2EGFR, IGF-1R, CRAFSNAI1SOX2SDCBPATG12NAMPTADCY1CDCA4, AKT3COX-2BAMBILEF1FOXM1HK2SIX1MYBPMELANKRD6, CTBP1ITGA9MLK3c-JunVDRMEK1, MCL1, BCL2L1FGF9CDK6DIXDC1PRKDCMTDHintegrin αV and α5CREBBMI1kif5bE2F3a, E2F3b, ZBP-89versicanPVT1, MDM2GLSMITF, CDK6GLO1TBX3AURKAPAK2CtBP1c-Met, YB1, EZH2, MITFPIK3R3SOX4CIP2A, BMI1INPP4BUBDTNFAIP8E2F1, E2F5ZEB1NRASTLR4N-RAS, VEGFPHB1PDK4KCNMA1RAB22APRAMEBRN2NUAK1IGF2R, TGFBR2, NFAT5Bcl-2TFAMTGFB2IGF−1Rc-MYC, FASCIN1IRS-1SRC, MET, NIK, RAB27aCDK4, CDK6, cyclin D2, EZH2RLIP76VersicanCDK4, Cyclin D1, Cyclin CTRAF5HOX-C8HOX-B7CCND1Mcl-1BMI-1GOLM1NDFIP1SKICBLMDM2HIF-1αSODDLin28B, Zcchc11MITFNF-κB1RYBPSIRT1cyclin D1, cyclin D3, cyclin A, Cdk-4UHRF1cyclin D1MTDH, CALUintegrin β3TPX2TYR, PDIA3ITGB1ADAM10, c-MetPOU3F2MMP−2, MMP−9PIM1PKM2MCL1YAP1eIF4ECAB39MCL-1IRS4CTTN, RAC1, ARPC2GEF-H1CCL18SrcMCAMSNAI2PCTAIRE1IL-6IGF-1STAT3P-REX2aHMGB2BRAF, MDM2MITF, EZH2PLP2Bmi1BRAF, ERK2HIF1αADAM9, MMP7E2F3, MAP3K7IGF1RDLK1FMNL2HIPK1, ITGA1MMP9, BCL2LRP6AEG-1LRIG2MACC1PBX3NOTCH2CTHCR1PIK3R3, AKT3ABHD2RBX1

Paper: PMC8100681
